Source: Rummagene, which extracts columns of genes from supplementary tables. Genes are given as human symbols even where the study used another organism, and not in the table's order.

Genes (12): CCL2, CCL7, CCL8, CXCL10, CXCL9, IL27, IL4, IL5, IL6, IL9, LIF, MIF
Column: 12974_2025_3364_MOESM1_ESM.docx-0-Common_name_1

Genes (17): CCL2, CCL7, CCL8, CXCL10, CXCL11, IL18, IL2, IL22, IL27, IL3, IL31, IL4, IL5, IL6, IL7, IL9, LIF
Column: 12974_2025_3364_MOESM1_ESM.docx-1-Secreted_factors_1

Genes (12): CCL2, CD163, CXCL10, IL15, IL18, IL27, IL4, IL5, IL6, IL9, LIF, S100B
Column: 12974_2025_3364_MOESM1_ESM.docx-3-Secreted_factors; 12974_2025_3364_MOESM1_ESM.docx-5-Secreted_factors

Paper: PMC11807327
